Paper: PMC9204872
Gene lists read by software from the paper's tables and supplementary files (Rummagene). Names were converted to human gene symbols, whatever the organism studied; row order is not kept.

Column: 12931_2022_2077_MOESM1_ESM.docx-0-HGNC_symbol
Caption: number of genes in the ILA score [IPF transcripts] affected predictive performance (Additional file **1**)  Additional file 1. Supplementary appendix
Genes (50): ARHGAP5 ARL4C BIRC3 BTN3A1 BTN3A2 BTN3A3 CAMK2D CD2 CD28 CD47 CD96 CNOT6L CPED1 CXCR6 DOCK10 DYNC2LI1 ETS1 FLT3 GBP4 GPR174 GPR183 HLA-DPA1 HLA-DPB1 HP ICOS IL1R2 IL7R ITK KLF12 LARP4 LBH LCK LPAR6 LRRC39 MCEMP1 METTL8 MORC4 NAP1L2 NUP43 P2RY10 PLBD1 S100A12 S1PR1 SH2D1A SLAMF7 STAT4 TC2N TPST1 TRAT1 UTRN

Column: 12931_2022_2077_MOESM1_ESM.docx-1-HGNC_symbol; 12931_2022_2077_MOESM1_ESM.docx-1-Ensemble_ID; 12931_2022_2077_MOESM1_ESM.docx-7-HGNC_symbol; 12931_2022_2077_MOESM1_ESM.docx-7-Ensemble_ID
Caption: number of genes in the ILA score [IPF transcripts] affected predictive performance (Additional file **1**)  Additional file 1. Supplementary appendix
Genes (11): BTN3A1 CPED1 CXCR6 GBP4 GPR174 IL7R LBH LPAR6 LRRC39 NAP1L2 PLBD1

Column: 12931_2022_2077_MOESM1_ESM.docx-2-HGNC_symbol
Caption: number of genes in the ILA score [IPF transcripts] affected predictive performance (Additional file **1**)  Additional file 1. Supplementary appendix
Genes (24): AKR1E2 APBA2 BACH2 DHRS12 EGLN3 EML6 FLVCR1 JAM3 MARCKS MEST MPZL2 MYOF PDGFC PLAG1 SLC26A8 SLC8A1 SREBF1 TCF7L2 TDRD9 TG THBS1 TMEM144 TSHZ3 TTC9
